Paper: PMC9676226
Gene lists read by software from the paper's tables and supplementary files (Rummagene). Names were converted to human gene symbols, whatever the organism studied; row order is not kept.

Column: Table2.docx-0-Gene_marker
Caption: Click here for additional data file
Genes (41): BCL6 CCL2 CCR7 CCR8 CD163 CD19 CD3D CD3E CD68 CD79A CD86 CD8A CD8B CTLA4 FOXP3 GATA3 HLA-DPA1 HLA-DPB1 HLA-DQB1 HLA-DRA IL10 IL13 IL17A IL21 IRF5 KIR2DL1 KIR2DL3 KIR2DL4 KIR2DS4 KIR3DL1 KIR3DL2 KIR3DL3 LAG3 MS4A4A STAT1 STAT3 STAT4 STAT5A STAT5B STAT6 VSIG4

Column: Table2.docx-0-Gene_marker_1
Caption: Click here for additional data file
Genes (42): BCL6 CCL2 CCR7 CCR8 CD163 CD19 CD2 CD3D CD3E CD68 CD79A CD86 CD8A CD8B CTLA4 FOXP3 GATA3 HLA-DPA1 HLA-DPB1 HLA-DQB1 HLA-DRA IL10 IL13 IL17A IL21 IRF5 KIR2DL1 KIR2DL3 KIR2DL4 KIR2DS4 KIR3DL1 KIR3DL2 KIR3DL3 LAG3 MS4A4A STAT1 STAT3 STAT4 STAT5A STAT5B STAT6 VSIG4

Column: pore-28-1610754.nxml--Description
Caption: and TIM-3, MDSC (CD11b, CD39, CD31 and CD34), CAF (α-SMA, FAP, CD90 and MFAP5) (**Table 3**)  Correlation analysis between KIAA1199 and related genes of immunosuppressive cells markers in TIMERPTAMCD68IL10M2 macrophageVSIG4MS4A4ATh2STAT6STAT5AIL13TregCCR8STAT5BTGFβ (TGFB1)T-cell exhaustionCTLA-4LAG3TIM-3 (HAVCR2)MDSCCD39 (ENTPD1)CD31 (PECAM1)CD34CD33CAFFAPCD90 (THY1)MFAP5
Genes (17): CCR8 CD33 CD34 CD68 CTLA4 FAP IL10 IL13 KAT2B LAG3 MFAP5 MS4A4A STAT5A STAT5B STAT6 STIM1 VSIG4
